Paper: PMC4452425
Gene lists read by software from the paper's tables and supplementary files (Rummagene). Names were converted to human gene symbols, whatever the organism studied; row order is not kept.

Column: v1.xml-Table_1-Gene_neighborhood
Genes (20): PARP1, TERT, HERC2, PIGU, MTAP, TYR, MYH7B, IRF4, TYRP1, SLC45A2, ASIP, CASP8, ARNT, OCA2, NCOA6, ATM, CCND1, NID1, MX2, PLA2G6

Column: v1.xml-Table_3-Gene_neighborhood
Genes (6): NCOA6, TYRP1, MX2, TYR, MTAP, PARP1
